Paper: PMC12279435
Source: Rummagene, which extracts columns of genes from supplementary tables. Genes are given as human symbols even where the study used another organism, and not in the table's order.

Column: 9163431.f1.xls-Classical_biomarkers-MS4A2
Genes (11): CLEC4C, VWF, S100A8, C1QA, MZB1, CD14, RGS5, HPGDS, CLEC10A, CLEC9A, KRT6A

Column: 9163431.f1.xls-Classical_biomarkers-CPA3
Genes (10): KRT16, XCR1, S100A9, CLDN5, HPGD, LILRA4, CD19, NCOR2, MCAM, C1QB

Column: 9163431.f1.xls-Classical_biomarkers-TPSAB1
Genes (9): BATF3, FCER1A, C1QC, NOTCH3, IL3RA, CPA3, S100A12, KRT5, CDH5

Column: 9163431.f1.xls-Classical_biomarkers-HDC
Genes (12): ACTA2, PAX5, PDGFRA, CD34, LYZ, ANXA1, PLD4, FLT3, RETN, HLA-DQA1, CD163, KRT14

Column: 9163431.f1.xls-Classical_biomarkers-KIT
Genes (13): SFN, CD8A, CD163L1, CSF1R, SOCS1, XBP1, BANK1, MFAP4, CLEC14A, IRF8, MYH11, IRF4, CSF3R

Column: 9163431.f1.xls-Classical_biomarkers-IL1RL1
Genes (12): LAMP3, FCRL2, IRF7, DSP, CD79A, BTK, EMCN, ZBTB46, PRF1, MRC1, TLR2, FBLN1

Column: 9163431.f1.xls-Classical_biomarkers-Unnamed_11
Genes (7): JCHAIN, FOLR2, CD86, S100A14, IL1B, NKG7, BCL11A

Column: 9163431.f1.xls-B_Cell_Classical_biomarkers-LTB
Genes (6): RRBP1, FCRL4, JUN, TNFRSF9, MZB1, FCRL1

Column: 9163431.f1.xls-B_Cell_Classical_biomarkers-CD69
Genes (7): XBP1, ITGAX, TCL1A, SDC1, IL33R, XAF1, SEC11C

Column: 9163431.f1.xls-B_Cell_Classical_biomarkers-CD83
Genes (7): CTSG, PRDM1, IRF4, WDFY4, HSP90B1, PDCD1, FOXP1

Column: 9163431.f1.xls-B_Cell_Classical_biomarkers-BCL2A1
Genes (7): BATF, PPIB, CXCR4, XBP1, MZB1, CPA3, SORL1

Column: 9163431.f2.xlsx-Epithelial_cells-official_gene_symbol
Genes (130): CXCL8, KRT72, KRT1, KRT13, PRG4, TSPAN8, GPA33, CRYBA1, TSPAN1, KRT15, SPTSSB, ITGA5, BRCA1, CXCL10, OCLN, DEFB1, AGER, SYCN, PAQR5, PSCA, CCL20, CDKN2A, CTSE, SLC46A2, CKAP2L, KIF20B, INCENP, ICAM1, P2RX7, LTF, HBEGF, ANPEP, TSTD1, DLX5, PLEKHS1, CEACAM1, F5, SLC25A48, MUC1, SCNN1B, MUC13, KRT5, AGR2, GABRP, PGR, MSX1, VSIG2, ANLN, AQP3, PHGR1, SEC23B, FERMT1, SFN, FOXA1, BMI1, KNL1, PROM1, IL1R1, APOA1, CD24, TM4SF20, GATA2, IFI16, EMILIN2, TP63, CDKL1, CDH1, KIF15, NKD1, KRT14, PLA2G4A, PIGR, CXCL17, EPCAM, ITGAL, SCGB1A1, CKAP2, ALOX15, ELF3, EXO1, IVL, MUC5AC, KRT2, GUCA2A, SELENBP1, FMO5, EHF, TTR, MUC16, SCNN1A, GGT1, RAI14, MECOM, HMMR, LGALS4, ECT2, NRP2, KLK10, KIF23, RNF128, FAM3D, SI, KRT3, SCNN1G, KRT7, KRT16, ITPR2, DGAT2, DKK3, ITGB4, ST6GAL1, LYPD8, CEACAM5, THRSP, PRC1, SPRR1B, ITGA1, BOK, CDH3, FZD6, CD2, ITGA2, KLK1, SFRP5, CLDN1, HIRIP3, SCNN1D, KLK3, ZFP42, ITGA4

Column: 9163431.f2.xlsx-Endothelial_cells-official_gene_symbol
Genes (188): ADGRF5, RGCC, SRPX, TIMP3, ETS1, IRX3, CLEC14A, SOX18, SOX7, GIMAP5, LOX, APOLD1, APLNR, CALCRL, THBD, CLEC4G, MEOX2, PROCR, CYP1B1, VEGFC, ELK3, TM4SF1, CLIC4, CHST1, IFI27, F8, VWA1, USHBP1, ENG, NRP2, PLAC8, SLC38A5, KCNJ8, NPR1, BIRC2, IGFBP7, TIE1, ADAMTS1, LY6S, ADGRL4, CD36, MCAM, ECE1, ARHGEF15, S100A13, ITGB3, PTGDS, ERG, CD46, FCN3, LIFR, BTNL9, SLCO1C1, BMP2, GJA5, NOSTRIN, SELE, ADORA2A, CDH5, SGK1, PDPN, EHD3, ROBO4, POSTN, FOXF2, ARAP3, CCL14, ICAM2, MYF6, TCF15, CAV1, EXOC3L1, ECSCR, PLEC, RBP7, NOTCH4, ICAM1, BDP1, CAVIN2, MMRN2, SRGN, CLDN5, CARD10, FLI1, AQP7, ACKR1, CD82, FAM167B, MMRN1, CXCL1, PLVAP, HEXIM1, PODXL, LYVE1, KDR, CD300LG, WFDC1, SLC2A1, HEY1, SCARF1, NHERF2, PECAM1, THSD1, CLEC1B, NOS3, EGFL7, CDKN1C, HSPG2, TMEM100, SPNS2, CASZ1, RNASE1, FLT1, PRKCH, PTPRB, MEOX1, TGFBR2, SPARC, AQP1, MGP, RASIP1, C7, ABCG2, DNASE1L3, MADCAM1, ID1, CD9, STAB2, SPARCL1, CRHBP, SLC7A5, CD55, FOXF1, SEMA3D, C1QTNF1, CCL23, INMT, OIT3, CD34, SEMA7A, CD93, FABP4, DLL4, PDGFB, KLK1, STAB1, ACKR5, ESM1, APLN, S100A10, LTC4S, BMX, ACVRL1, FLT4, VWF, EPAS1, TEK, GNG11, XDH, RASGRP3, CCL19, FCN2, TSPAN8, MGLL, GPIHBP1, EDNRB, ADIRF, HYAL2, RND1, GJA4, RAMP3, RGS5, VCAM1, PALMD, EMP1, RPRM, MFSD2A, FHL2, PROX1, IL1A, EMCN, MYLK, TBX1, GPM6A, ID3, PCDH12, DPP4, CCN2

Column: 9163431.f2.xlsx-Pericytes-official_gene_symbol
Genes (63): ECM1, LHFPL6, REM1, ADM, VTN, NOTCH3, PTH1R, ABCC9, FOXC1, AOC3, SERPING1, HEYL, PECAM1, ANGPT1, HIGD1B, RARRES2, MFGE8, ZIC1, COLEC11, NR1H3, TBX18, COXFA4L2, P2RY14, VIM, COL1A1, DLK1, COG7, MSX1, IFITM1, RGS5, PDE5A, ICAM1, ASPN, GLI1, ATP13A5, FABP4, COX4I2, GNB4, STEAP4, EMID1, GPIHBP1, POSTN, PDZD2, CD248, VEGFA, MCAM, ANPEP, ALPL, MXRA8, CCN2, CSPG4, TEK, PDGFRB, SLC38A11, ACTA2, KCNJ8, CYGB, HSD11B1, DES, NT5E, INPP4B, MYO1B, ANGPT2

Column: 9163431.f2.xlsx-Plasmacytoid_dendritic_cells-official_gene_symbol
Genes (55): CXCR4, DERL3, IRF8, CXCR3, CD8A, IGLL1, PRKCA, CCR7, BCL11A, CARD6, BLNK, TLR7, TNFSF13B, CD4, S100A8, IRF7, SERPINF1, BST2, TCF4, LILRA4, CLEC4G, MAP3K8, IL17RB, CD83, NIBAN3, GPR183, GZMB, IRF5, MZB1, PTCRA, KLK1, JCHAIN, PACSIN1, GRM8, CD80, TLR9, CD40, NRP1, ETV6, CLEC4C, TRADD, LAMP5, SPIB, ZFAT, ERN1, CDH1, IL3RA, ITM2C, ARHGAP9, SLC15A4, MAP3K2, CCR9, CUX2, MCTP2, CD86

Column: 9163431.f2.xlsx-Macrophages-official_gene_symbol
Genes (130): C5AR1, CLEC10A, GPR132, CD200, P2RY6, STAB1, TREML4, TREM2, MS4A6A, ITGAL, TLR4, NRP2, CD80, CD5L, CCR7, NCEH1, HILPDA, RAB7B, CD200R1, S100A8, LYVE1, SLAMF9, HPGDS, FGL2, FCGR1A, S100A4, SLC37A2, MS4A4A, RUNX3, FGR, CX3CR1, SNX20, ADGRE1, PARP14, ADGRE5, MMP9, HFE, SCIMP, CCR5, MYO1G, C3AR1, CD19, JAML, DNASE1L3, VSIG4, TYROBP, SAMSN1, FUT4, IL4R, SELENOP, CLEC4D, CD86, CD33, FPR1, MAF, SYK, CTSK, MMP12, SLCO2B1, PPARG, SLAMF7, CD300A, LPCAT2, ITGAX, GDF15, HPGD, CCL24, IRF5, DAB2, RBPJ, CCL7, LGALS3, RAB20, CXCL2, GATA6, TLR2, TNF, CD180, SLC15A3, CCL22, NR4A3, MRC1, CD83, ARL11, CD163, CLEC6A, CXCL1, UCP2, CXCL16, CCR2, EGLN3, IL1B, CD14, SLC7A7, MS4A7, CCL3, GPR34, NAAA, CYTH4, SLC11A1, FCGR3A, FGD2, AHR, GPR171, AIF1, CD74, TGFBR1, LILRB4, LILRA5, F13A1, CCL2, FMNL1, ITGAM, CPM, CYP27A1, CYBB, CHIT1, CSF1R, RGS1, ADAM8, CD3E, PLTP, GPNMB, CLEC7A, CD36, FABP4, DUSP5, CCL5, CD68, IFNAR2

Column: 9163431.f2.xlsx-Neutrophils-official_gene_symbol
Genes (70): CCRL2, PRTN3, TREM1, CFP, IL1R2, MMP8, NR1I3, CSF3R, OAS3, CCL3, ADAM8, MME, ADPGK, ARG2, PECAM1, CXCL2, CLEC4E, PILRA, PTGS2, SORL1, CD14, SERPINB1, CD177, MPO, BST1, SELL, FCGR3A, PSTPIP1, FUT4, CLEC4D, CEACAM1, MMP9, OSM, ITGAX, LCN2, FCGR1A, S100A9, CTSG, CCR1, S100A4, AZU1, IL1B, LYST, C5AR1, JAML, CEACAM8, SLC1A5, DEFA1, NCF1, LYZ, HP, NLRP3, CD24, LTF, CD33, DEFA3, HDC, MYLK, TLR2, ELANE, CAMP, CRP, CXCR2, S100A8, ITGAM, ASPRV1, LRG1, DOCK8, SNX20, CXCR1

Column: 9163431.f2.xlsx-Fibroblasts-official_gene_symbol
Genes (170): FKBP7, KLF4, PDGFRB, CD248, KLF2, COL6A3, PKD2, PI16, FBLN7, ERCC1, NNMT, COL1A1, RUNX1, PENK, STAT3, COL5A2, NR4A2, CD44, TNFRSF1B, SPON2, CCN2, CDH11, IL6, CCL11, EGR1, HHIP, LAMA2, CD55, NOX4, FGR, EFEMP1, FOSB, PTX3, FBN1, SERPINH1, LAMB1, DDR2, HAS1, SLC6A13, NT5E, KLF9, COPZ2, FIBIN, FMO2, CTHRC1, COL4A3, NR2F6, MDK, ELN, ENO3, PALLD, IL34, PTCH1, HIF1A, RIPK3, GSTM5, COL13A1, EDN3, CD40, INMT, PRRX1, OAF, NFKB1, CLEC3B, COL14A1, UCP2, TBX18, PRG4, HCK, COL5A1, NFAT5, TREML4, LAMC1, MFAP5, VEGFA, VTN, COL15A1, MMP2, MEOX1, FOSL2, ITIH5, SCARA5, GSN, FBLN2, EN1, CYP1B1, HGF, FRZB, POSTN, COL4A4, VIM, FABP4, KLF6, FSTL1, TCF4, CD300E, ASPN, ITGAL, PBX1, MGP, MMP3, PAMR1, P4HTM, DKK1, GREM1, ABI3, CEBPB, COL8A1, FN1, CCN4, ADAM33, IGFBP6, PRKCD, LRRK1, DPT, CXCL8, ACKR3, ENTPD2, ARAP1, TNXB, COL3A1, LUM, FKBP10, ADAMTS10, RARRES2, DCN, CELA1, TBX20, WIF1, IGF1, CCL19, NGF, PIP4K2A, FGF2, COL6A2, CKAP4, S100A4, SPARC, CCR2, FOXF1, GJB2, MEDAG, THBS2, CXCL3, CTSK, LOX, C1S, COL12A1, COL1A2, P4HA1, PDGFRA, ANGPTL2, IGFBP3, DPEP1, FLI1, ADAMTS5, ZEB2, TCF21, NR4A1, THY1, TWIST2, CXCL14, IL1R1, MMP14, SERPINB10, DKK3, FAP, PCSK6, NFATC1, COL7A1

Column: 9163431.f2.xlsx-Monocytes-official_gene_symbol
Genes (99): MS4A7, PTPRC, ICAM1, FCGR2B, CLEC7A, APOBEC3A, PECAM1, IFIT1, S100A8, FCGR1A, NFKBIZ, CCL3, CD44, S100A4, TNFSF10, ITGAM, FUT4, IRF7, CCR2, ITGAX, HCK, ZFP36L2, CFP, ADGRE1, LY6E, PSAP, S100A9, PLSCR1, PRTN3, CLEC12A, SELE, LYZ, CD86, GBP1, FGL2, MGMT, CXCL10, IFI30, SERPINA1, CSTA, LTA4H, CX3CR1, FCGR3A, MNDA, HLA-DRA, CD163, CEBPB, TLR4, LYN, IL1B, S100A12, CD7, DYSF, MS4A6A, PLAU, TET2, LST1, CXCR4, PADI4, NAAA, ACE, ITGAL, CMKLR1, RGS2, ACP5, TNF, SPN, CSF1R, CD48, GHSR, SPI1, IL1RN, CD68, MRC1, LYST, MEFV, IFITM3, OAS1, IDO1, CD36, RGS1, VCAN, FN1, CD33, RHOC, MX1, ADA2, FCN1, CD40, TNFRSF14, SELL, IFIT3, PILRA, CD14, CSF3R, PYCARD, TYMP, FCGR3B, AR

Column: 9163431.f2.xlsx-B_cells-official_gene_symbol
Genes (90): CD2, CD79B, CD72, LTB, TNFSF4, RALGPS2, CXCR4, SWAP70, TNFRSF17, SMAP2, PAX5, BIRC3, SLAMF6, CD38, EDEM2, CD14, CCR7, TENT5C, IGLL1, VPREB3, CD22, HMGA1, BANK1, CR2, FLI1, CD24, TXNDC11, IRAG2, B3GAT1, CD86, BST1, BLNK, HVCN1, DERL3, SPN, MSH5, SDC1, CD69, BACH2, PDCD1, SEMA6D, FCER2, LAIR1, CD5, PTPRC, EDEM1, POU2AF1, MZB1, MS4A1, HLA-DRA, FCHSD2, MME, CD55, PXK, CRELD2, TNFRSF13B, DNTT, CD19, FCRLA, SPIB, LY6D, EBF1, CD52, IFIT3, TNFRSF9, HLA-DQA1, SPCS3, DOK3, BTLA, FKBP11, SEC61A1, TLR9, VPREB1, EAF2, RASGRP3, IL21R, FCMR, NIBAN3, TNFRSF13C, KLHL6, CD74, CD70, CD79A, CD40, BCL11A, POLD4, SCD, CD80, CD27, JCHAIN

Column: 9163431.f2.xlsx-T_cytotoxic_cells-official_gene_symbol
Genes (8): GZMB, NCOR2, CD2, CD28, CD69, CD5, CD8A, CD27

Column: 9163431.f2.xlsx-Plasma_cells-official_gene_symbol
Genes (65): CD24, JCHAIN, RGS13, MS4A1, MS4A4A, MROH7, CD74, MANEA, ST6GALNAC4, MAST1, CXCR4, HLA-DOB, EAF2, ZBP1, TGM5, PIAS1, CD79A, REN, KLF4, CD19, HTRA2, GPR25, SDC1, BHLHA15, AMPD1, ANGPT4, CYCS, KCNA3, ABCB9, PAX7, CD9, TNFRSF13B, GZMB, FCGR2B, FCRL2, PPIB, TMEM156, IRF4, SIK1, ENPP1, SPAG4, CD37, DENND5B, MZB1, CD93, CD27, GNG7, LIME1, ZNF165, PNOC, CD38, IL16, UGT2B17, DIABLO, CCR10, TNFRSF17, SSR4, MAN1A1, PRDM1, H2AC8, KCNG2, CD40, RASGRP3, P2RX5, PDK1
